Source: Rummagene, which extracts columns of genes from supplementary tables. Genes are given as human symbols even where the study used another organism, and not in the table's order.

Genes (8): ARHGAP44, COL8A1, ELF3, GAS1, MCAM, PCSK5, SATB1, WIPF1
Column: pone.0074013.s007.pdf-0-Gene
Caption: Mx3000P real-time PCR system (Stratagene, La Jolla, CA). Primer sequence information is available in **Table S5**  Oligonucleotide sequences used for quantitative RT-PCR.(PDF)  Click here for additional data file

Genes (23): ADAMTS5, ADH1A, ADH1C, ARHGAP44, CACNA2D3, CATSPERZ, CCN5, CD36, CDA, COL8A1, CRLF1, FEZ1, HSD11B1, ISYNA1, LINGO2, LRG1, MCAM, PCSK5, PTGFR, SATB1, SNED1, SRGN, WIPF1
Column: pone.0074013.pdf-1-Gene_symbol

Genes (5): ADAMTS5, ADH1A, CDA, COL8A1, SULF1
Column: pone.0074013.s004.pdf-4-WISP2
Caption: WAVE family of proteins, and growth arrest–specific gene GAS1 were also down-regulated (Table 1, **Tables S2**)  Up- and down-regulated genes (≥2-fold, P<0.05) in 3D culture of BRIP1-knockdown cells compared with control cells at day 8.(PDF)  Click here for additional data file

Paper: PMC3765252
